Gene lists read by software from the paper's tables and supplementary files (Rummagene). Names were converted to human gene symbols, whatever the organism studied; row order is not kept.

Genes (63): RPL12 GAPDH CAP1 RPL7A SMARCC1 C3 THBS1 SLC34A1 FARP1 OLA1 SPART MED23 PKM EPRS1 LMO7 ACAP2 PSMD2 LTBP1 HNRNPH1 STOM SCYL2 PPM1B RPL5 PHB2 DOCK4 FAAH JUP CAPRIN2 KRT7 RAC2 TM9SF4 IARS1 KRT3 ATP5ME PABPC4 EIF3I RBP1 SLC25A6 PSMD3 RPL8 RAB5A FLNA ANXA2 RAB14 IDH2 MARS1 UGDH ABLIM1 PCBP1 H2AC20 RACK1 RPS4X DDOST ATP5F1A STOML2 SUCLG1 DHRS7B ABCB5 VDAC2 PIP5K1C TUBA1A SAFB2 RPS20
Column: ppat.1012256.s012.docx-0-Gene_name

Genes (34): MARS1 RP2 MAPK1 SMARCC1 PPM1B RAB5A TMEM239 OLA1 NEDD4 PIKFYVE PTP4A1 BCL11A KRT14 SLC22A1 RPS6 ELOA CCDC138 G6PD KRT5 EEF1A2 ARMCX2 BCAP31 HADHA TM9SF4 FSCN2 HADHB USO1 DIO1 SCN2A H2AC20 GAPDH CDH5 RDH14 HNRNPK
Column: ppat.1012256.s013.docx-0-Gene_name

Paper: PMC11288436
